Paper: PMC10836806
Source: Rummagene, which extracts columns of genes from supplementary tables. Genes are given as human symbols even where the study used another organism, and not in the table's order.

Column: jci-134-172573-s088.xlsx-Sheet1-Unnamed_6
Genes (8): IKZF3, AK2, TAP2, CDCA7, CLPB, SKIC2, ARHGEF1, MTOR

Column: jci-134-172573-s089.xlsx-Supplemental_table_3-Supplemental_Table_3_Differentially_expressed_genes_in_RNAseq
Genes (219): SLC29A4, FAM43A, SDK2, UTS2, ACRBP, RASGRP2, ERBB3, ADM, PPFIA4, GAS2L3, TNFSF4, VCAM1, XCL2, YPEL1, GOLGA7B, RCN3, BNIP3L, BCAR1, AFAP1L2, PLXND1, CCL1, COL6A2, PIK3R6, PDGFRB, RNF157, ACVR1C, HCK, PTGIS, FAM153A, GREM2, SPRY2, TCEA3, TXK, ARFGEF3, XCL1, DPP4, SLC6A8, RGL4, ZNF652, PRG4, INA, IL6, CA6, EEPD1, INHBA, AQP3, HES1, TMEM71, ANKRD55, FCRL5, LAIR2, MAL, PTPRO, CACNA1I, CHGB, ZNF618, UBXN10, CSGALNACT1, CCL4, PIK3IP1, TMA7B, IL3, YPEL3, SNAI3, FES, KLRB1, RAP1GAP2, TTC22, TNC, ZNF469, MVB12B, EFHD1, RASA3, BICDL2, ZNF462, GPR146, ABLIM1, ITGAM, STRA6, SDSL, KCNQ1, TBC1D30, ELFN2, SYNE2, TNFSF13B, NBPF3, SLC2A9, SULT1B1, NDRG1, EVC, DUSP8, SCAMP5, NEURL1B, ALOX5, GRIK4, ADCY4, SNX30, PDGFB, CMTM8, NRN1, IL13, TTC9, SYNGR1, DLC1, CCL4L2, CORO2A, EDA, TNNT3, ENC1, KLF2, IFI27, GIMAP4, HILPDA, ITGB5, CRTAM, MAP1A, HHEX, RORA, IL5, FAM131C, CYS1, FEZ1, FAM110C, ADAM12, SPNS3, OLFM2, PLXNA4, XIRP1, YAP1, GLUL, TTBK1, ZFP36, SLC4A10, FN1, INSM1, ATP12A, NR3C2, FBLN5, VSTM2L, TNXB, ANGPTL4, KBTBD11, DTX1, PLAC8, PACSIN1, FAM86B1, HLA-DQB2, OGFRL1, GMPR, IL10, TANC2, MAML3, CD22, ENOX1, IGLL1, ATP8B3, TRPM2, LTA, OLIG3, RIPOR2, TESMIN, CST3, C2orf72, GIMAP1, RCAN2, IGFBP2, MTSS2, FGF11, FAM13A, CCL3, RAB11FIP5, NCR3LG1, EPHA4, ITGA6, CA5B, JAKMIP3, FCMR, EDARADD, N4BP3, RRAGD, CARD9, PDE7B, LYL1, KLF3, SEC31B, CD248, ALDOC, HAVCR1, GALNT8, SLC12A8, HSPG2, GFRA2, TENT5C, PFKFB4, IL1R1, TMPRSS6, KLHL24, SERPINE1, MXI1, HSF4, RAB37, LY9, TRIM17, ARL4C, ABCG1, LZTS1, COL6A1, KDM7A, CACNA2D2, UCP3, SBK1, TC2N, GP5, RASGEF1A, EGLN3, CFI, CCL2, TCP11L2, RASAL1

Column: jci-134-172573-s089.xlsx-Supplemental_table_3-Unnamed_6
Genes (471): HSF4, TNS1, PRDM13, SPINT2, TC2N, COLEC12, CHST6, CCL20, HCK, F2R, NKD2, CACNA1A, TPM2, PRKCZ, BCO1, CKB, COL4A5, MAP2K6, NRG2, LAG3, CALD1, CREB5, CES3, SPAG6, DNAJC5B, PLPPR2, CRIP1, SLC32A1, DAB2, GNG8, PPARG, COL4A6, SERPINF1, TGFBR2, MMP15, BEX3, RORA, WWC3, DCDC2, DAPK2, HOPX, ANKRD6, MMP14, HEYL, ZSCAN18, CCL17, DENND5B, HHLA2, PTPRO, ABCC9, STAT4, APLP1, ERMN, FAXDC2, HHEX, ADD2, CXCL13, C1orf162, SPRY2, CES4A, CXCL8, GNG7, SPHK1, GRAP2, ETV7, PCSK6, SOCS2, ADAM19, SOAT2, NXPH3, KCNV1, KCNQ2, SGMS2, NIPAL1, SP8, CAVIN1, NAALAD2, INA, ARHGEF17, NRIP1, NIBAN3, RGS2, RAB31, IDUA, ARHGAP23, LRP4, CCR2, ICAM5, GLYATL2, CYSLTR2, HMX3, RRAGD, JAM3, DNAH14, BAHCC1, RAMP1, RBM20, SLC4A5, UGT8, KLHL14, AKAP6, RUBCNL, GPR160, ENPP6, AMOT, ITGA5, CRACD, ELOVL7, AOAH, PGAP1, ACACB, ZNF831, COL9A3, CAMP, MAPK13, CYRIA, KLF2, IL18RAP, BASP1, TSC22D1, KCNH3, C2orf78, GABRA4, IL12RB2, KCNA2, ASRGL1, BCL11A, IGDCC4, PFKFB4, CARD9, ITIH1, FCRL2, COL16A1, ZCCHC24, CCDC110, XYLT1, FCER1G, MRC2, IL18R1, TNFRSF18, CABP1, DENND1B, CRYM, FNBP1L, GSTM1, NAV2, ADARB1, LRRC32, DNM3, SLC7A7, ZNF578, RANBP17, PTGFRN, ZBTB47, LRRC34, ADAMTS6, FGFR1, SLC12A8, TUBB2B, DIP2C, RARRES2, CCL25, HDAC7, COL24A1, ADGRG6, ITGB5, GPRC5A, BHLHE22, DTNA, NRXN3, EFR3B, NHSL2, CYP2S1, RUFY4, FEZ1, ANOS1, ANKRD18A, CLVS1, NRG3, TCF7L2, DENND2C, RRAD, TMEM266, MEIS2, COL1A2, LAMA3, RIN2, NLRC4, CLDN11, GARNL3, LRP12, KIAA1549, HES4, NHSL1, SYDE2, EOMES, TRAT1, CPA4, C1orf21, KIF13A, OSBPL10, KCNJ3, GPR146, EPS8, CRYBG3, AK7, PLEKHA5, TRABD2A, PALM, KIF7, LONRF3, SIGLEC6, CIART, NUAK2, PADI2, MTSS1, NRARP, NRCAM, SHE, UBASH3A, DNAJC12, TBC1D30, PTPRJ, RCAN3, CPM, ANO5, HAVCR2, SYPL2, KCNA1, DACT3, OTOGL, ARHGAP42, ELAVL4, SCML4, PLAAT2, SLC31A2, NME8, BHLHE41, TCF15, GAB3, WASF1, MYO7B, PRKG1, PPFIA4, PON2, DOCK5, GPC6, SERPINA6, ASCL1, DNAH17, THEMIS, JAKMIP2, CDYL2, ZNF467, EPB41L3, P3H2, HECW2, SYBU, VPS37B, LGALS14, MAP1B, LAPTM4B, VASH2, MCC, KCNQ1, KCNJ8, C16orf86, IGLL5, STAC3, LHFPL6, PDGFRL, HSPG2, FBXO2, TNFRSF19, ADAMTS3, SSPN, BAG3, IL6, TMPRSS3, LGMN, MNDA, PDE6B, JAM2, TMEM65, DLG4, FAM110B, HPSE, SETBP1, WNT11, PCBP4, LAMP5, ABCA1, ZNF112, BACH2, ADCY1, TXNIP, BMP2, PRTFDC1, GPC4, TCEAL9, SPEF2, MYO1D, GALNT3, BMP6, SPTBN2, BSPRY, SETD7, TINAG, LDHC, LMO2, KCNA3, RASGEF1B, PRICKLE2, OCLN, BCL6, ZSWIM6, CCL19, TNFSF15, PTAFR, RALGPS2, CMKLR1, TUFT1, CCDC8, ZNF229, ADGRB2, MTUS1, SH3BP5, MYH7, CDH1, ENTREP2, FZD3, NTN1, GSTA4, KCNH4, LARP6, FXYD2, SCN3A, TBC1D9, PDE9A, CHST2, FGFR4, FA2H, CD244, SMPD3, KLHL13, AIM2, NTNG1, WNT4, LOC124906010, RGS17, ERICH3, NLRP7, CYP27A1, DNAH8, ICOSLG, CLDN10, SYT5, DLL4, PPM1J, FOXG1, CHODL, AFF2, FOXC1, CSPG4, RSAD2, PIK3IP1, LSAMP, GZMB, MMRN1, FAM89A, FGF9, MXI1, DISC1, SVIL, ZNF208, CGNL1, ADM, KIT, CEP112, RBPMS2, DHRS3, SERPINI1, ARRDC4, CAVIN2, DPYSL4, RHOU, CD276, FRMD3, KREMEN1, NSG1, RIMS3, SATB1, NDRG1, CXCL12, SLC16A3, GLT1D1, LZTFL1, FHOD3, SPON2, PTPRN2, NUP62CL, VAV3, CTDSPL, RAP1GAP2, ADTRP, CD200R1, PCDH9, PMEPA1, MEST, DPY19L2, FBXO16, ZNF354C, PAH, CCL23, CCR9, NCAN, MYH11, CD180, UST, SRGAP3, MYO1B, KLHL29, ARMC2, PLS3, KCNC3, ADGRL1, BANK1, ZNF462, NIPAL4, F2RL3, BCL2L14, KAZN, PIK3R5, INPP5F, RASSF10, CFTR, MOXD1, C8orf88, AKAP7, UACA, SLC4A11, DOC2B, DIXDC1, ARK2C, TJP1, MARCHF1, TSPAN5, PDE10A, MAP7D2, FRMPD1, GPR155, SORT1, FGFRL1, CD6, DIRAS1, ACOXL, MARCKS, PKP2, KCNN1, ANK1, PECAM1, RAB32, RTL5, TRIB2, H1-0, HGF, RCOR2, HDGFL3, ANGPTL2, CLIC5, CD1D
